Paper: PMC7611235
Gene lists read by software from the paper's tables and supplementary files (Rummagene). Names were converted to human gene symbols, whatever the organism studied; row order is not kept.

Column: v1.xml-Table_1-A
Genes (17): CCL11, CCL2, CCL3, CD5, CD6, CDCP1, CXCL8, HGF, IL10RB, IL12B, IL18, IL6, KITLG, OSM, TNFSF10, TNFSF12, VEGFA
